Paper: PMC12339095
Source: Rummagene, which extracts columns of genes from supplementary tables. Genes are given as human symbols even where the study used another organism, and not in the table's order.

Column: ad-16-5-2831.nxml-Table_1-Nomenclature
Genes (31): ASH1L DOT1L EHMT1 EHMT2 EZH2 KMT2A KMT2B KMT2C KMT2D KMT2E KMT5A KMT5B KMT5C MECOM NSD1 PRDM16 PRDM2 PRDM6 PRDM8 PRDM9 SETD1A SETD1B SETD2 SETD7 SETDB1 SETDB2 SMYD1 SMYD2 SMYD3 SUV39H1 SUV39H2

Column: ad-16-5-2831.nxml-Table_1-Official_Symbol_Alias
Genes (18): ASH1L DOT1L EZH2 KMT2A KMT2C KMT2E MECOM NSD1 PRDM16 PRDM6 PRDM8 PRDM9 SETD2 SETDB2 SMYD2 SMYD3 SUV39H1 SUV39H2

Column: ad-16-5-2831.nxml-Table_2-Nomenclature
Genes (21): JMJD1C KDM1A KDM1B KDM2A KDM2B KDM3A KDM3B KDM4A KDM4B KDM4C KDM4D KDM5A KDM5B KDM5C KDM5D KDM6A KDM6B KDM7A KDM8 PHF2 PHF8
